Paper: PMC8336885 (part 2 of 3)
Gene lists read by software from the paper's tables and supplementary files (Rummagene). Names were converted to human gene symbols, whatever the organism studied; row order is not kept.

Column: pone.0254205.s001.xlsx-OVCAR3-hgnc_symbol
Genes (2035): NR1D1, FSTL1, KCNH7, SEPTIN11, ZNF135, PADI2, TBC1D19, SCN4B, PPP1R3F, SLC51A, IRAK3, PAQR5, SERPINE1, CLDN23, SLC24A3, ATF3, PAQR8, MUC1, PPIL2, PRR29, IRAK1, WNT7B, PRUNE2, HSD17B8, MPPED2, TGM2, CCT6B, PLXNA2, PMAIP1, RAB27A, SLC26A2, STIM1, NOXO1, CEP85L, ZNF235, CCNA1, CR2, GCHFR, BEND4, CXCL8, PRXL2B, ADGRF4, LIPG, C8orf34, RGS20, TNNC1, TRIM2, SERP2, DUSP9, SCNN1G, PRTFDC1, STAT5B, TOX2, LYSMD1, TAPBPL, ARRDC4, ZNF138, ST3GAL1, BCHE, DHX58, TRAF1, IFITM3, NEURL1, ITPRIP, NSUN6, MAP1LC3A, PHYH, RMDN2, COMMD6, CPED1, IL7, PYCARD, ABAT, ISL2, C1QL1, GLDC, BEX1, INA, IL6ST, DPYD, SERAC1, GALNT5, CCDC85A, LARP1B, SMTNL2, NPM2, DRC11, ATP8B2, KBTBD11, COLEC12, BTNL9, PITX2, CCNE2, ZACN, KCMF1, TGM5, S1PR1, MYCN, ZNF32, GSTM2, NAP1L3, HIVEP3, LPAR3, ADAMTS5, AATF, RSL24D1, FOXF2, STMND1, TNFAIP3, BAIAP3, GPR156, WIPF3, ACE, G2E3, NNT, ACTA2, SLC9A7, PABPC4L, ATL1, HMCN2, FEZF1, EPHA1, SLC22A17, ANKRD2, ZFP14, KRT7, ANKRD33B, GCNT4, ACO1, LPCAT4, STING1, PGM5, ERFE, ATP6V0A1, CARD9, PGF, DLL3, H6PD, NFE2, FUT3, DRAM1, EDEM3, MYC, TSHR, NHS, POLM, CAMK4, PPFIBP1, ETV7, ORAI3, SERPINB1, PITX1, MEX3B, STIMATE-MUSTN1, WDR62, NENF, CHST6, SEMA6D, ECE1, TIGD1, ZNF677, RRAS2, S1PR3, ETS1, PDE11A, KHDRBS3, VLDLR, IL4R, SALL2, GOLGA7B, ITGA3, STIP1, TMC4, PGBD4, C14orf132, ARFGEF3, FAT4, NOX4, ADGRF3, SATB1, CDC42EP5, FLNA, MTMR10, ABCB1, SLC16A5, VGLL1, HOXA3, SCARA3, DLL1, MICAL2, CTSB, KIAA0825, SMIM43, PLCH1, CRIM1, ELOVL7, KCNMB3, MAP4K1, ZNF354C, FAM43A, MUC7, MAP7D2, B3GNT9, ARMH4, P2RY6, DTX1, MCC, RHBDL2, SLIT2, CKMT1A, NOSTRIN, ITGA2, MINDY4, B3GALT2, MBP, GJA1, QPCT, PEG10, ZNF862, ALG11, NUAK1, CD44, HHIPL1, MFAP2, MAGEE1, EPS8L2, MPV17L, CASP1, BTBD19, TRIP6, INTS6, NOTUM, RAB11FIP4, ZIK1, EGR1, RELL1, STK10, S100A6, SOWAHA, IFT38, LITAF, ETV5, LRP8, NIPAL2, CAND2, PDLIM7, THSD4, RNF180, ZNF655, TM4SF1, CFAP91, MRAS, SOWAHB, HS3ST5, RBMXL1, GRK3, ZFP3, CEACAM1, TCF24, C1QTNF12, PDE1A, UNC13D, CNIH2, TESK1, HAND2, TGDS, C22orf23, JPH3, ENTPD2, CEND1, EPB41L4B, B4GALNT4, KIF26A, PLEKHD1, CCL2, TLE6, METRN, ESPN, CDYL2, MMD, PLAU, KLK6, MICU2, SEMA3F, DDIT4, SMAD7, PDK1, DNPH1, AMN, SLC7A5, EFEMP2, HYPK, IL7R, KIT, TRIB1, KCNJ15, IGF2, ZNF284, PTTG1, ZP3, FLG, SLC26A7, ENG, RASGEF1B, IGSF3, PRKAR1B, IFFO2, TGFA, GPM6B, SMAGP, GRIN2A, XDH, TLR6, CDC14A, LRRN4, FHL2, DGKA, KCNK13, EHHADH, CCDC74A, PIK3AP1, RELL2, GRM1, SHROOM1, WDR1, LAMA3, PNCK, RTN4R, THAP8, SPHK1, PARP4, KLHL5, DLX2, KLHL35, ZNF93, LHFPL6, CALCRL, CWC22, NDFIP2, CD40, NECTIN3, TMEM86A, KATNBL1, NR4A2, DLX3, CIZ1, PLA2G4A, RIBC2, DENND2D, CAV1, DCDC1, GJA3, ITGB4, IFI6, LMF1, CORO7, CD4, NME3, FER1L6, KIAA1671, IGFBP4, LIAS, TNFSF15, GPALPP1, GLI3, FSCN1, FLRT2, CXCR4, IL17D, HYAL1, S100A4, LMTK1, NR3C1, CNTN1, TAPT1, SYT15, C22orf15, KBTBD7, CCDC25, CELSR3, CD69, CCDC8, PLCG2, BORCS8-MEF2B, CLDN3, FZD6, EFHD1, ALDOC, RUNX2, ABI3BP, PPP1R3G, ARHGAP9, PLIN4, EFNB3, EEIG1, CLYBL, AKR1B1, PRICKLE2, NOMO2, SUSD4, PLIN5, CCDC149, H4C9, TSPAN5, CAMK1, MZT1, DUSP4, CITED2, CA2, ACSL1, NRIP3, PPP1R14C, TMC5, RENBP, CABLES1, KIAA1614, TTC34, FAM78A, STEAP2, PIANP, ZNF365, ZC2HC1A, MAN1A1, PDE2A, MYOM1, ANKRD29, BIVM, DHRS12, RDH10, SEPTIN5, MYH9, AIF1L, KLF10, ADAMTS13, MYO5C, TOX, STARD4, FBN3, ENDOU, TNFRSF12A, ACP3, WNT11, CNTN5, PI15, ATRNL1, H4C3, GPNMB, UNC80, P3H2, PER2, ULK2, CYP39A1, IGF1, COBL, PLEKHG4, SLC52A3, TIAM2, GAL3ST1, SYTL2, KCNG1, IFRD1, ZDHHC1, KRT6A, ZNF860, VIT, TRABD2A, JPH2, IER3, VWDE, TDRD5, PDZK1, SELENBP1, PLIN2, SEMA5B, NAV3, ACTBL2, VSTM1, CHST3, LGALS14, PRSS2, HR, TNC, PLLP, CYC1, CELSR1, SCN4A, BLOC1S6, LDHC, DEGS1, DNAH1, PDLIM3, POU4F1, MAP2K6, TMEM108, SEMA3D, NELL2, SRCIN1, CKLF-CMTM1, SULT2B1, PIGM, ARL5B, EPHB3, CCDC107, TTC28, NDRG2, CD34, BMAL2, GREB1L, CA11, RAB29, ABTB2, HIF3A, FOLR1, LY6K, CLIP2, PAN3, RIPOR2, GNAL, MAML2, TRIB3, H2AC16, GGT6, ZFP36L2, COL15A1, LIN28B, CASP7, IGF1R, RAB6A, MMP11, PTGER3, TMEM92, KLK10, SYT2, TUBB4A, TRMT2A, NAALADL2, IL18R1, SENP7, ASB9, SLC28A3, IL11RA, GALNT13, SERPING1, SORCS1, H3C4, GRHL3, MUC16, TRIM8, ANKRD45, SLC31A2, CTTNBP2, LMO2, ALG10B, NRP1, FRMD3, FAR2, SULF2, EDARADD, INHBB, HERC5, MTFR1, SYT7, ADAM21, TPD52L1, FHAD1, CLGN, SDC2, SCNN1B, GPX1, MORN4, CHRM3, GGTLC2, PFKM, DYDC2, NPAS3, TRNP1, HGH1, SERPINA1, ADD1, PPP2R5B, MAMDC2, PANX2, RAB36, FOXC1, ZNF726, KRT81, TMPRSS4, MAOA, HLF, JSRP1, ZC3H6, PPP1R16B, CACNA2D1, AMY1C, CNKSR2, ARPP19, ELAVL3, TMEM52, TSTD1, ARK2C, MTMR8, SERINC2, VCAN, IDI1, FXYD3, STXBP1, FBXO27, TLL2, CSPG4, IL6, H3C10, IL20RA, CMBL, PNMA6A, CPEB4, RASA4B, TMPRSS2, MFGE8, F2RL1, LYPD1, ZC3H7B, RASSF10, NKX1-2, SULT1A1, DEPTOR, LCN10, ALKAL2, RECK, GOLGA8B, DBP, GDF15, DUSP5, CLU, SYNPO2, PXK, SLFN11, LGALS9, SOX6, KIFC3, PPP1R1A, LPCAT3, PPFIBP2, PTGIS, PCDH1, LRP3, EPHX2, GABRA3, NEGR1, TMEM106B, GBP2, EPDR1, TRPC6, ESCO2, KRT80, KCNK2, HOXA4, NUDT11, TPT1, PRSS35, CHCHD10, CD6, PHLDA2, FSD1L, CACNG8, ITGA7, CD47, TRIB2, WDR72, YPEL1, MR1, AXIN2, ERV3-1, GALNT12, SLC39A8, ATP7A, SELL, ZMAT1, IFIH1, AEBP1, TRIM67, SKP2, ANTXR2, SPIRE1, MYH15, CDKL2, MPZL2, MYRF, NID2, RAB19, FKBP10, PRKG2, CNTNAP1, UPK3B, HTR2C, IFIT1, IL32, PCDHB2, VAV3, CXCL1, LRP1, CD83, DERL3, ARMCX1, RARB, CLCNKA, HFE, CTHRC1, MAPK15, NLRP1, HOXA2, DPYSL2, FAM114A1, SPARC, ADRA2A, NEXMIF, STON2, A4GALT, CHODL, NEXN, AQP5, FAM8A1, FDXR, KBTBD6, STON1, B3GALT5, ZNF879, TAFA5, GALNT6, SLITRK1, STEAP4, NGFR, ADCY5, NWD1, CHST7, EXT1, RBMS2, BCAS4, CLDN6, SLC16A2, IRS1, EFNB2, ANO2, SMAD3, SH2D5, TRPV6, MMP14, CFI, CABP7, SGPP1, STIM2, ARL15, SELENOP, LIPH, HABP4, ARMC3, THRB, LGR6, IFT70A, ATP2A3, MMP17, OTUB2, OSTF1, DGKI, PLEKHH2, LMBRD2, SYT12, MYO16, PGM2, CHRD, GFRA3, TPPP3, PLK3, SESN2, PCDH10, SHC3, GJB2, PTHLH, ST6GALNAC5, COTL1, ZNF253, CFAP44, WDR37, ZNF493, EDN1, ZNF485, FOXS1, ADAMTS7, NKX2-1, NOS1, ERMAP, ALX1, TCHH, KIF5C, SNX7, TMT1A, TCF4, APOE, ALDH3B2, BMERB1, IL18, CPLX1, CAPG, PLEKHA4, SCEL, TENM1, PIGZ, MTARC1, C3orf52, LCMT2, GPR87, RYR1, IFNLR1, NRN1, BCL11A, NET1, SLC2A10, ZNF506, FBN1, NAP1L2, GRIA4, CCND1, TLE4, MFSD2A, INAVA, MLKL, PGGHG, FADS3, PCDHGB4, H2BC14, SLC3A2, TRIM34, ZNF177, FAM107A, ZNF608, CAMKK1, CLSTN3, FGFRL1, TRIM13, CXXC4, VWA1, PPP4R4, SEC14L6, TTLL1, TTYH2, SLC17A7, LRG1, LILRB3, DRC7, USP49, TIMP3, COL5A2, MAPK13, FGF2, GNB4, PEDS1-UBE2V1, MPP2, HOXA6, TPBG, SOX3, ITGA1, ARPC4-TTLL3, HPN, MSR1, SLC38A6, USF3, PRKCG, PTGER2, ADD2, FAM227B, DKK2, ME2, POMP, CDK14, RASL11A, SEPTIN10, NRROS, RELN, PTGS1, CHST4, WSCD2, XAGE1A, MTARC2, TMC6, TGM1, DHRS3, TRIM15, ADAMTSL3, GIPC3, LCA5, COG3, OSBP2, TENM4, BOP1, GRAMD1C, IFNAR2, GBP4, SHROOM4, NME4, FST, SAXO2, FAT3, GOLGA8N, SOCS1, MYO7A, TMEM178B, CXCL3, L1CAM, BRINP1, ZNF280D, PDE3B, GRID1, SCN3B, SH3TC1, ZNF697, OBI1, ZNF512, BIVM-ERCC5, DNAH10, SLC15A2, A2ML1, VEPH1, MEGF10, NCCRP1, CTNND2, FOXB1, SYNE4, COL6A2, FAM110B, ZNF438, DLGAP1, CRB2, NECTIN4, SERPINB7, PRNP, SLC16A14, DMTN, CDC25B, FBXO6, DNAAF19, NCAM1, ATP1B1, PTGS2, RGS7, OTULINL, SPATA17, B4GALNT2, FILIP1, ST8SIA4, ADAM12, BACE2, PHLDB2, TLCD4, MCUB, TAOK3, EFHB, PLCB4, SLC12A8, TNNI3, WNT3, EBPL, RPS6KA2, SFTPD, NCEH1, MYEF2, AQP3, EPHA6, CRYBG2, ERVMER34-1, MDGA1, GRM7, TCEA3, DGLUCY, GPR173, PRAME, BMP4, GALNT7, LGSN, SETBP1, ZNF737, PAPPA, CYP4F11, GCOM1, SPRY4, ZNF469, HOXD4, PLXDC2, CD109, CARF, HSPA4L, CFAP54, VILL, MST1R, TMEM255A, CRABP1, TUBB3, MAP1B, TPM1, C1orf21, MISP, RNASET2, CLMP, PIBF1, GPX4, APOBEC3B, FAM181A, WNT6, HSF1, SLC40A1, SPMIP5, ATP6V1B1, GALNT18, SOX9, TBC1D1, SPAG1, TNFRSF13C, ATXN1, KLK5, COL17A1, LY75, ODAD2, VWA5B2, PCDHGB7, TFPI2, FN3K, DUSP19, DAXX, SLCO1A2, ICOSLG, LRRC17, CTF1, GCSAM, RCOR2, FCGRT, NXN, EPHB6, CYGB, MICB, HOXB13, C6orf89, SH2B2, TRIM36, SLC6A12, ZIC4, UBTD1, APOL1, SSX2B, SLC15A1, ANK2, ECHDC3, KCNJ11, RAB38, QTGAL, KIF3C, CNN2, DLGAP3, GOT1, ABLIM2, THBS3, C15orf62, COL1A2, GANC, SPOCK1, LYPD8, SERPINB8, KANK4, TMEM266, DNMT3B, SARDH, MT1X, SYNPO, UBASH3B, SLITRK5, CPT1C, PPM1E, AK5, FAM187A, HTRA1, KIF1A, KLHDC8A, CX3CL1, TLL1, MSRB2, AFAP1L1, CDC42EP3, DAB1, DIS3, IER5, DNAJB13, ZNF185, DHCR24, SFR1, SLC48A1, PLEKHH1, PMEPA1, BCAR3, SLC7A8, ARMCX4, BARX2, SRD5A1, SOCS3, ATP11A, MKX, SPG11, DCAF5, DAPK2, EFHC2, MACC1, MAFB, ME3, B3GNT7, ZBBX, IQSEC2, ABCB4, TSPAN7, PDE7B, ARHGAP23, SHB, HAS3, OXGR1, BOC, TERT, OSBPL7, VIM, FAM131B, SERPINE2, S100A16, MERTK, TMOD1, PTDSS1, HIC2, PEX6, LRRC75B, FER1L5, LIMS3, IQCN, RB1, ILDR1, CHL1, ZNF514, IL12A, GRK5, GFRA1, STAC, NKAIN1, STAT5A, RCBTB1, KYAT1, TUBB2A, FCGBP, MAGEC1, CADPS, LRP12, ADPRHL1, SLC12A2, SH3RF3, OGFRL1, H3C11, PDE6B, CTNNA2, MYO15B, WNT10A, BIRC3, CSRNP3, COL21A1, AFAP1L2, PCED1B, SHISA9, PSMB9, CHEK2, NLGN3, REM2, FZD8, LAP3, MLXIP, F3, C1RL, P2RX5, MXRA5, HRH1, ARHGEF28, GATM, SYNM, ZDHHC14, GABRE, NIBAN1, ARHGEF25, STARD5, EXOSC1, BAHCC1, CH25H, PLAGL1, NKD1, HAPLN4, MAK16, FBXO4, S100A14, PRKCA, OSMR, SLC26A4, RAB6B, GLI1, COL8A1, CIB2, NMU, IRX3, SGK1, PTPRJ, HFM1, IQGAP2, FHOD3, ZFPM2, SCN2A, DYSF, HRNR, LMAN2L, EDIL3, SLC16A9, SLC2A6, PDE4B, DIP2C, NCALD, DUSP1, RIGI, PTGER4, EPAS1, USPL1, EPSTI1, ABCB6, D2HGDH, ANPEP, PPARGC1A, CARD6, CAMK2D, HECW1, ITGB3, ADM, PREX2, THNSL1, ARSJ, MMP24, ZNF385D, ALPL, CSF1, IRAK2, PDZD4, TCF7L1, ATAD3C, EPGN, RUNX1T1, IDUA, CLMB, EEF1AKMT1, LGI2, CRACDL, ILDR2, H4C11, FABP5, SMPD2, PDSS1, SIRPA, FBLN2, NRXN1, CCDC183, ACAD11, BOLA1, NOG, CKMT1B, H1-3, FXYD5, RAB42, ZDHHC15, KCNIP3, C1GALT1, NHSL2, TRERF1, MDFI, P4HA2, MROH6, ANXA3, DUT, FRMD6, COQ8A, GATA6, TRO, PALM2AKAP2, CPZ, SPSB4, RILPL2, LIX1L, ITM2C, OSBPL5, ABCG2, TRAM1L1, INTS9, CCDC191, GLIPR1, KLRG2, NPW, GLIPR2, RINL, ELMO1, DOK7, PROCR, CAPN2, HRK, ZNF846, CAV2, EDA, BMPER, AJUBA, SNCA, SMIM19, PTPRZ1, EHF, CUL7, IL31RA, N4BP2L2, NRCAM, FAM89A, NOL4, TNF, GNAO1, KCNS3, HCN2, POLN, TXNIP, AKAP6, MRFAP1, PLCL1, HOXB2, PRPH, FBXO2, RASSF2, QSOX1, ITPKA, TSHZ1, ZDHHC3, IFI27L2, NEK3, CLCNKB, RASGRF1, KCNH2, GALNT3, ANOS1, CD59, FZD4, CAMK1D, OLFML2B, ITGA5, KCNT1, SYT13, DHRS2, UBXN10, LEF1, JPH1, FOXI3, PYGB, GAL, CMPK2, BASP1, FZD2, GABBR1, MAB21L4, TANC1, ARFGEF1, ZNF391, RASGRP3, WDR88, TMCC3, KRT23, ST8SIA1, CNTN4, ADGRL3, NYNRIN, COL4A6, TNFRSF10D, SLC25A15, MAP1A, H2AC14, KIAA1586, PTPRB, SLC27A6, PARP12, FZD7, MEGF6, AOPEP, TTC39B, DNAH7, MECOM, PCDHAC2, XBP1, SPOCK2, ISG20, SIAH3, PBX1, EPN3, GABRB2, CNN3, ABCC6, FOXL2, MX2, ELAVL2, ZNF239, F2R, GALNT14, RNASEH2B, IGSF10, TNS1, EBF3, TGFB1, CCDC68, TTC39A, FGF11, PCDHGA9, MYLK2, WNT5B, CCN1, TMEM100, ENO2, PNMA2, ZIC5, ENTPD3, POLR1D, BGN, TFDP1, TM7SF2, PCDHGC3, RPUSD1, CFAP74, SRI, FUT8, APLN, TP53INP1, STK17B, SEC14L2, MCAM, CHRNB1, DKK3, MED4, FAT1, LAT2, RAPGEFL1, SGCE, CA8, WIPF1, AKAP11, TMPRSS13, ZFP92, PCCA, COL9A1, PRSS1, IGFBP7, TNFRSF25, SLC1A3, ROR1, ARHGAP31, ATF5, VWA7, SPRYD3, GAGE2E, DKK1, GPR153, LDAF1, CNGB1, NAAA, CDHR1, SPX, MGST1, CWH43, CTNNAL1, HNRNPU, CSRP2, C1QTNF1, SCG3, RTN2, ZNF556, POFUT3, PRR15L, SEMA7A, MISO1, MAST1, NRK, XKR4, PCDHB11, NAA50, SORCS2, DISC1, SLCO4A1, ARMCX2, ATP10D, MAGEC2, ITGA2B, CASTOR1, PLTP, ZIC1, KRT17, OAS1, SIK1, DEF6, TNNI1, NPNT, ADAMTS8, EPB41L2, NPAS2, SLC16A6, SLC27A2, SVEP1, POPDC3, CTSV, DENND3, TUBB2B, PCDH20, SNTA1, YBX2, RAC2, VEGFC, VSTM2L, PROM2, BMP6, LAMP3, SETDB2, SLC12A6, PNO1, PLCE1, ZNF233, AREG, SAMD15, DUSP6, NUFIP1, CDH2, HHEX, RCAN2, ELF4, RTN4RL1, TAP1, CTSH, PDE4A, KCNJ2, ALDH6A1, NR3C2, RUNDC3A, RRAGD, ZNF792, RAB40B, GAS6, PINK1, MICALL1, PLAC8, TMEM144, FSCN2, GAS7, ADRB1, CCDC146, PARM1, CRYAB, RASAL1, FAM50B, CFH, TMTC1, UBXN8, GSTA4, ARHGEF6, NAV2, EDNRA, BDNF, PARP10, SYT11, BEGAIN, CPA4, ABHD13, NFASC, PRR5L, LAMC3, PLEKHA2, SLC1A1, CFAP92, CYP26A1, CLDN11, TMEM38A, COL11A1, GRIN2B, CTAGE15, AHRR, SYT10, ESRRG, LOX, ZNF117, MGLL, PPM1L, FBXO48, KCNIP1, KCNV1, APOM, NIPSNAP2, DMBX1, MYEOV, PDZRN3, GMPR, BID, MAB21L3, ZNF568, LAMB3, TMEM59, MUC15, PRDM6, NECTIN1, PAQR3, GAGE2A, HSPB1, C8orf58, RPAP1, MFSD6L, GTPBP4, ASPG, TMEM63C, CYP46A1, GHR, LONRF3, ZFP37, LZTS1, NCR3LG1, MEIS3, LBH, DMRT1, HOXB3, MME, NOXA1, HOXC13, ABCA2, DNAAF4, IL15, SEMA4G, GABRQ, DOCK3, CCDC136, CLSTN2, ITGB2, CADM2, SSC4D, AMIGO2, CRISPLD2, SMIM1, FAM135A, PRR16, TMT1B, ADGRG1, DNAJC22, SCIN, ABCA4, GREM1, PCDHGA4, GAA, MPV17L2, TACR1, FXYD6, LIMCH1, PDK4, EFEMP1, STMN3, COL7A1, EREG, RAB3B, KRT4, FURIN, SERPINB5, IRX5, RIPPLY3, TRIM47, HCN4, CEP126, ATP10A, MTCL1, SORBS1, SCN8A, KIAA0513, CHAMP1, GPC1, APBA1, DOCK11, NTNG1, NRXN3, LRRC32, DDIT3, GPR26, PLSCR1, LRATD1, ITGA9, PPARG, ZNF703, PCSK5, GDF6, NEBL, PLAUR, TMEM273, ZNF470, CALU, SKAP2, TNNT2, PCID2, FYN, DOCK5, DNAJA4, HS3ST1, OSBPL6, UNC5C, PIR, SERTAD1, C1S, LGR4, IFT88, ARHGAP22, FN1, PHLDA1, SP8, UNC79, ARHGAP24, MINDY3, RSPH1, SFN, SLC25A28, MEGF11, CCDC40, RASGRF2, GLIS2, IRAG1, NTN4, FOXR2, TP73, F2RL2, KLF15, HOXC10, VCL, MFAP3L, SH3GL3, IFITM10, TCN2, TMEM178A, DTWD1, EFHC1, CACNA2D3, ALDH1A3, MTHFR, GDF1, TLR1, ID3, GABBR2, CPXM2, NPTXR, MT2A, DPP4, APOBEC3C, ZMYM2, ZNF770, TOR4A, ZNF76, PDE3A, STAT6, NPFFR2, KCNN1, PNPLA3, PLBD1, C3orf18, AK7, AFF3, KCNS1, SGSM1, CLDN16, FAS, TCP11L2, TGIF2, PLEKHG4B, CALD1, TMEM240, WDR5B, MMP10, TNFRSF11B, CHGA, ITGB6, DLC1, CP, TNS4, THBS1, KLHL28, HOXA9, SCN2B, PCDHB3, RYR2, ZNF596, VPS36, GALC, AQR, TMEM35B, KRT75, OLFM2, CCDC3, SOAT1, RAB39B, SLC8A1, ZNF488, LRP1B, SYNE3, PI3, PLEKHG5, HSD17B14, DOCK10, ASAP1, VDR, ATP2B2, RBM20, UNC5B, SEMA4A, SRGAP1, RNF43, CCN2, NOVA2, ADCY9, XKRX, ZNF750, HIPK2, NBEA, FLT4, FAM181B, FNTA, FAM167A, MACROD2, ADAP2, PTPRR, PCDH19, SLC16A12, TTLL11, KIF21B, CHRNA9, IKZF3, PLEKHS1, PDGFB, IFITM2, MUC20, OSR1, KMO, DDN, ZFP82, SLC4A4, LYRM9, NDUFAF2, ZCCHC4, ST3GAL2, ENTREP1, RHOU, B3GALT1, BCAT1, PTX3, EHD2, LGR5, SPIRE2, EPHB1, TCIM, SLC4A11, ATP6V0D2, SDK2, HPDL, DENND2A, PDS5B, UBL7, IGF2BP1, HSD3B7, ZIC2, KCNB2, ZCCHC18, SYBU, GNG7, ZC3H13, OXCT1, ZYX, KCNAB2, TSPAN18, RAPGEF4, CORO1A, CXCL6, MTURN, C1R, MYBL1, MYADM, EFCAB12, ANKRD22, PHF11, RADX, SMIM22, RAC3, PTP4A3, CCDC122, ARL11, CAVIN1, CYP2U1, LY75-CD302, ANGPTL4, NID1, LEKR1, SCNN1D, CPT1A, SH3KBP1, ACTR6, CRIP1, ZCCHC12, CRISPLD1, ASPNAT, TCF7, SEMA5A, EMILIN2, SEMA3A, NEMP2, RIPK2, PHLDA3, NLRC5, ADAM32, TTL, TMEM150C, SNTB1, ARG2, CLDN1, SMCO2, H4C15, PSORS1C1, ABHD6, RASL11B, BLNK, DDIT4L, PIGB, HSD11B1L, ADGRF1, KIF26B, KREMEN1, ZNF793, CHRNB2, ZNF429, KCTD12, ADAMTS3, SPATA31H1, CCDC80, CD82, INPP1, ABCA1, LRRC10B, COQ5, PTER, IGSF11, LAMB1, IRF8, HLA-DMA, SP5, PTPRD, CCDC88B, SLC44A5, CLDN9, PRKD3, PHYHIPL, LINGO1, APH1B, CCM2L, BICC1, SHF, STOX1, TMEM130, PAG1, DNAJC12, TSLIG3B, ADAMTS14, KCNH3, HOXB4, ADAM22, RNF223, RASA3, CADM1, LRP2, ADRB2, WWP1, RAB25, CBX6, RAB31, GPC4, SOWAHC, DISP2, HDHD5, PCDHGB6, MVP, BTBD3, SYTL4, XAGE1B, MEIS1, GPR37, CARD10, STX1B, SLC6A15, TBX20, INPPL1, FREM2, CADPS2, SOSTDC1, ZNF736, CLDN10, SHISAL1, ASIC1, GCNT3, ZNF573, GABRA2, LRRN2, TMC8, POF1B, ARHGAP40, RAPGEF3, AS3MT, PRRT4, HKDC1, RHOB, CARMIL2, HOXA5, PDE6A, DNAAF11, RAB20, TINAGL1, NTN1, NCOA7, RIMS2, GALNT10, CCDC86, SPAG17, CLMN, PIK3IP1, UXS1, FRZB, COL6A1, SULT1A4, AR, ZNF442, MLXIPL, LETM2

Column: pone.0254205.s001.xlsx-TOV21G-ensembl_gene_id
Genes (1549): KCNK5, VWA5A, CA4, CACNA2D4, NPW, RUNX2, HPCAL1, LDHD, TSPAN9, WIPF1, CAMK4, SYBU, GBX2, TMEM45A, ABCB1, GMDS, PLCH1, KIRREL3, CCL2, RADIL, GCC2, HOXC6, ZFHX4, KLHDC7B, CD33, INAVA, SRGN, SLCO5A1, NEGR1, HUNK, HMGA1, DTX4, QPCT, PLCD4, SCARA3, PHLDB2, GCH1, ZNF397, SLC6A8, DPP7, CPNE4, CLCNKB, SLC38A11, TMTC1, CDK12, SH3BGRL2, HSPB2, BCO2, DCLK1, NAV1, ARRB1, TSPAN5, NRXN3, SOBP, DMC1, HOXC10, NOVA2, EFNB2, PXDC1, MSX1, FAM86B2, ARHGAP6, DRC10, NPAS2, C1QTNF1, IGFBP2, SPX, PRTG, ITPRID2, TFEB, FAM169A, LAMB3, HOXD10, TENM4, EFHD1, SBK1, B4GALNT3, LAMA4, PDCD6, FZD3, C1R, HSD3B7, RIMS1, FXYD6, GALNT12, ADM, SH3TC1, SLC43A1, RHOU, ASB4, CCDC91, JHY, ANKRD2, CCDC71L, LRRK2, WDR91, SOWAHD, HOXD13, PDE1C, BCAS4, LMO7, PRKD1, PTPRF, ARSB, ETNK2, GFRA1, POSTN, INA, MAP6D1, AMMECR1, MYO7A, PLPP2, LOC102723996, ATP6V1E2, PARVB, KLF5, GALNT6, MAP7, CCPG1, ATP1A3, SORBS2, DGCR6, ATP6V0A4, HMGA2, IQCN, CPEB4, JAG2, HCAR1, SPTB, NOG, ANKRD18A, MSRA, PITX1, RBPMS2, RBMS3, SLC16A7, RGS4, CGREF1, MYCL, BHMT2, DDX60L, DMBT1, PRR36, SOX13, CNKSR1, PRSS56, PLAG1, FGFR2, CPM, DGKI, CLDN6, GABRB3, FOXC2, CHST10, SSBP3, SEMA3F, SKOR1, ZNF827, RAB17, LEPR, ERBB4, ARHGEF37, ACVRL1, FHIP1A, TNFRSF11A, SPINT2, SLIT3, RGS9BP, TNFRSF11B, CPNE7, ABLIM3, KCNJ15, BTN3A2, NEBL, DOCK3, NFAT5, PROB1, GYG2, CREB3L2, MAPRE3, TFPI2, TSPAN33, EPPK1, LDB2, RGS17, ATAT1, RNF217, H2AC15, PLA1A, SEMA7A, NOSTRIN, FOXA1, EDA, MAL, NRROS, ADPGK, TLX3, CRABP2, CORO2A, COL17A1, MRAS, MGAT4C, SORBS1, RNF144B, SLIT2, AKAP7, TMEM92, ACSL5, DOCK6, MYO1D, PRDM6, CTF1, NLGN4X, HOXB3, UBE2L6, TMEM163, SLC52A1, EDIL3, CAMK1D, HLF, TAOK3, TFAP2B, PCP4, GPNMB, C1orf54, S1PR3, SESN3, ANKRD37, ZFHX3, MFAP5, CLGN, TERT, HOXC11, CPED1, SLC4A8, TINAGL1, SLC44A5, CTXN1, TAGLN, LIPG, LURAP1, MXRA5, TNNT2, NAALADL2, CCN3, CLDN2, LRRIQ1, OXTR, BNC1, FMOD, JUP, RAB40B, SRCIN1, TRPC4, GABRE, ACTC1, ADAMTSL1, B3GNT9, CFAP54, MALT1, DKK3, INHBE, FSD1, SHANK2, COL16A1, SNAP25, FAT4, ADCY9, LAMC3, TAMALIN, SGK1, GABPB2, IL31RA, CRYM, SPINT1, KCNG3, KAT2B, WNK2, TNFSF9, RND3, EGLN3, ZNF813, CFAP96, TFAP4, MOK, TLL2, L1CAM, CFAP43, CBR3, ESRP2, HES7, F2R, CRYAB, PITPNM2, NYNRIN, COXFA4L3, TINAG, SCN3A, SLC16A6, HLX, THBS1, PPP1R14C, WNK4, MMRN2, BTN3A1, ST14, SAMD11, NRG2, C1GALT1C1L, IL1RAPL1, CYBRD1, CRACR2A, CADPS2, BASP1, BST2, KCNJ14, C2CD4A, PNPLA3, AK4, ANKRD65, BDNF, ACBD3, ADSS1, GAREM2, SSC5D, KIAA1217, TCF21, SYNE1, PDZD2, PGF, TLN2, SPTBN2, FHDC1, TMEM98, TRIM2, THRB, GUCY1B1, TENM3, MCTP2, TMEM74, DACT3, NR2E1, ARRDC3, PLA2G4A, MTSS1, ANKRD62, CEACAM19, LIMS2, ZNF114, CCN1, ANK3, NEK11, AP1S2, MMP24, CHST11, NEO1, CCDC7, IGDCC4, ZNF585A, ANXA2R, SMIM30, REXO5, FBLN1, CIMAP1B, PITX2, TMEM52B, ZMYND10, SLC22A4, CHRNB1, ETFDH, EPHA6, CFD, ALPK3, FGF5, CYSRT1, PNCK, SLC3A1, COPZ2, ADGRE1, PAX2, SH3PXD2B, CLEC11A, PLCB2, CYP27A1, SYT15B, SULT1C2, MYO1B, SNCG, MYOZ3, LRRC75B, CARD9, ARHGAP24, SPOCK2, LCA5, TUBB2B, SLC26A1, RNF152, ANGPTL2, ZNF239, GAL3ST1, ICA1, CLN5, SALL1, DNAI4, OSBPL1A, C12orf56, OLFML2A, DPEP1, ZNF853, AOPEP, CHMP1B, HS3ST3A1, RNASEL, DMRTA1, SULT1A4, SULT2B1, GPD1, TGFBR3, LAMB4, ZNF469, NUDT11, EPG5, BEX4, CORO7, MCC, PHEX, ZBTB20, ARHGEF9, CCL20, SFRP1, ANG, SKP2, CP, GSTP1, TNFSF12, HAVCR1, GSDME, MLPH, RERG, JDP2, TM4SF19, CDKN2D, GRPR, SMOC1, GAB2, LIPA, FLG, CARD11, NDRG2, LITAF, NELL2, DIRAS3, PRDM8, GPR132, C1orf116, CSRNP3, MISP, ISM1, KITLG, FILIP1L, GALNT14, FOXD1, PPP4R4, CYS1, ADAMTS12, SERPINA1, RADX, DLX1, IL18, SV2A, PRKCH, CRLF1, DISC1, EMILIN3, GEM, B3GNT5, NAGLU, ADAMTS15, GPR50, FBXO15, ENPP4, MAPK10, POLR2A, CD274, LTBP2, PITPNC1, LRATD2, MATN2, CYYR1, ETV4, MCOLN2, CHRNE, PDLIM1, PPM1J, PIANP, SIX3, NBPF3, FGFBP3, RHEX, ABCC2, LRIF1, IFI16, TAF7L, GRAMD2B, ST6GAL1, SLC4A11, OTX1, IL6, ANTXR2, CALHM2, TMEM184A, CDH4, GPR160, SHROOM2, KLHL14, COL4A6, TLE3, PPARGC1A, PGGHG, FES, B4GALT4, SLC22A3, WNK3, RASGRP1, PRKAR1B, RASSF4, STC2, EPHA4, SERINC5, MAML3, FBXL13, MROH8, NPR1, MFAP3L, RBP7, SNN, ME3, ADRA2C, LZTS1, PLAAT4, SHANK3, GNA15, KCNN2, FBLN7, PCDHB11, SLC1A1, SORL1, NLRC5, PRKCB, TCEAL2, CLTRN, KCNG1, NFE2L3, ZNF425, NGEF, GPR17, BLVRA, SLC4A4, SLFNL1, CASKIN1, GSDMB, PEPD, STAT5B, FZD8, MYH14, CREB3L1, TNFSF12-TNFSF13, NACAD, DIPK1B, PLCB1, NKAIN4, PROSER2, CTHRC1, TAL1, RESF1, NTSR1, MAL2, LYPD1, PCDHGB6, FUT4, NOXA1, PDE5A, MAP3K5, MPP2, ACOT4, SLC15A3, ATP1B1, PLPP3, GATA2, ADCY5, CKMT1A, RASSF5, COL5A1, ZNF185, GABRQ, OLFM2, ENHO, CXCL3, NID2, ACP5, SERPINE2, SCD, CEACAM1, PDHA1, AFF3, LRRC4, PSORS1C1, NREP, ARHGAP26, TNFSF15, FRMD3, RASGRF1, PPM1L, SERPINF1, FAM20C, FMN1, DUSP10, BTG2, HOXB9, PLXND1, SIM2, FYN, FBN2, UBA7, MYO10, SYNC, ZFP92, MID2, CHCHD10, MANEAL, EXPH5, CERS1, KCNJ2, TET3, PLEKHG3, BGN, EPS8, MOXD1, CDK2AP2, LONRF2, MARCKSL1, APOL1, DMRTA2, CCND2, GLIS1, XKR4, SLC8A1, MT1G, ROBO3, TNC, ALPK2, SYTL2, CPQ, CERS4, TENT5B, EFNA5, DSEL, CLCN4, TCF7, GADD45B, MKX, VWA7, TMEM86A, LAMC2, CACNG8, TLR4, PTPRE, KMO, MEIS3, TSPAN15, SNCA, RPS6KA2, TET1, SLC18A3, PRICKLE1, ANPEP, CFB, LSAMP, GPC4, KCNJ6, DAB2, H1-3, AK7, SEPTIN6, RNF150, RGS5, ZIC5, AMPD3, LRP6, HHIPL2, DUSP6, SAMD9, CCN5, RYR1, FOXP1, PLK2, SPOCK1, ABCA5, ITGA1, PROS1, ELL2, NKD1, RAP2B, IFIH1, CTSO, TM7SF2, IQGAP2, BMP4, SRGAP3, RDH10, PRADC1, ATP10D, CA8, HMOX1, CD248, LIN28A, SRSF12, APLP1, SH3TC2, M1AP, SPON2, TMC5, TYMP, SLC38A2, PRPH, ANKRD18B, OSBP2, RAB31, CKMT1B, FOXF2, DMGDH, SLC2A3, MX1, PTPRM, COMP, TLR6, GJB2, CDH5, KAZALD1, EN2, CDKN2C, BAMBI, ZNF215, COL26A1, SPARC, TRANK1, DNAH1, RIOX1, TMEM121B, ADAMTS4, PEG10, MPC2, PNMA6A, FN1, MPP1, NFATC2, IL7, PCDHB3, ADGRV1, MT1F, TPD52L1, ACADS, CDKN2A, ASTN2, FSTL1, MEI1, SCN4B, TTLL7, ARNT2, FHOD3, HOXC4, ZNF233, CPT1A, RPRD1A, KANSL1L, BMERB1, APLN, RCAN1, CCND3, CXCL1, CD82, TAGLN3, ACSM3, IRAK3, NOTCH3, MBP, CENPV, ZNF433, IL1R1, TRNP1, SLC25A21, C8orf34, SCARF1, AHNAK2, LBH, APC2, VAX1, LIX1, SLITRK5, WT1, DNAH2, PTX3, DSP, ADGRG1, NINJ2, BCAM, SLC19A3, CPVL, MANSC1, KRT83, CXCL8, FNDC4, DRC12, DUSP4, PRRG4, PITX3, GPR68, PPARGC1B, WNT5A, CCDC184, HCN2, SGPP2, ZC3HAV1L, GALNT1, SLC22A31, TCIM, SLC46A3, FOXE1, SUCNR1, STK17A, FLRT2, TGFB2, TTLL11, INPP4B, TRABD2B, FLRT3, SEL1L3, B3GNT4, GIPC3, COL12A1, CLSTN2, HOXD11, MAP1B, CCDC80, UPK1B, PCDHB16, LFNG, DLL1, BCL11B, SCML1, NUPR1, PKDCC, RYR3, IGSF9, NKX2-4, MESP1, BIRC7, PCDHGB2, CA2, MERTK, TNFRSF6B, SCAND3, MAMDC2, TM4SF4, IRF6, ATP9A, TXK, TRMT9B, EPHB2, PCDHGB5, ATOH8, ARSG, GGT1, GNG7, PSMB9, CYP27C1, SLC6A16, WTIP, KRT7, TSPAN11, NR3C1, KYNU, RFTN1, NME4, DSE, TRIB2, LMO4, CNTN4, PTGS1, BEX5, SLC27A2, CALCRL, SGIP1, SOX1, SPMAP2, KPTN, SIPA1L2, CA12, GAREM1, TRPS1, GALNT10, OSBPL5, FAM149A, H2AJ, NFIA, ZNF280A, CYTL1, ID4, MACROD2, GRAMD1B, POU2F2, RAB3IL1, SLC17A3, DLG4, AXL, C2orf72, C1QL1, FOS, MCAM, HES1, NAV2, CRYBG2, KATNIP, EGFL7, LRG1, ADAP1, ITGB8, IFIT1, ANKRD34A, ACSL1, C15orf61, HGFAC, C11orf52, ANO5, IL15, LLGL2, CXCL16, ARHGEF4, CEP44, KRT86, CYP24A1, FBN1, SINHCAF, SACK1A, PHACTR2, SMAGP, KRT18, GSTM4, FRAS1, DUSP15, EMP1, FAM43A, NUTM2E, BHMT, SLC34A2, EPB41L4B, NPM2, PCDHB14, MAP3K15, ZNF610, INHBA, RIMKLB, GJA1, RNASE4, GRAP, MYLIP, MAST4, IFIT2, RHOBTB3, CYRIA, GOLT1A, PRKN, CLPB, STK32A, GDAP1, NPTX1, EDN2, H2BC7, PGM5, FZD1, ADA, CALD1, CGNL1, KIF5C, ITPRIP, ELFN2, F2, PPP1R13B, MFAP2, PREX2, ADPRH, STARD4, DSCAML1, TSPEAR, LTBP3, CKM, SGCA, P3H2, AK5, GUCA1C, BMPR1B, NKX6-1, SHISA9, STING1, SMPD1, ZDHHC23, SYT14, PALM, SHC3, A4GALT, GLDC, STC1, GSG1, GNE, DCHS1, CLU, PMEPA1, ST3GAL5, KCND1, GRIN2C, EFR3B, GPC3, CLMP, ATF3, DRC11, C14orf132, KRT81, PLAAT3, ARK2C, BLACAT1, PRODH2, TGFBRAP1, IGF1R, THSD1, ARFGEF3, KIAA0319, RNF43, CDH1, ZHX2, ITGB4, AMOTL1, HHEX, RORA, SNX10, MECOM, CHAT, C3orf18, GAS6, CPE, CXCL6, CHRNA9, ZMYND12, SPP1, FTH1, ANXA3, CASZ1, PGBD5, IQCK, CAPN3, PPP2R2C, EPB41L4A, FAM184A, LRFN1, GDA, ZBED2, EPB41L3, LMF1, HLA-DMA, AK1, CHSY3, STK32B, BEAN1, GOLGA8R, MEIS1, MOB3B, RORC, EIF4E3, COL8A1, LAPTM5, FAM171A1, KCNIP3, C6orf132, C5, EGFR, ANXA1, EFEMP2, RIBC2, FKBP5, SLC16A2, CTSL, ATRNL1, ZSCAN18, INKA1, LPAR2, PLEKHG5, MAP7D2, TCN2, CPEB1, MAP1A, RAB7B, PLEKHH2, AGAP2, CNGA1, HS3ST3B1, ASPH, WSCD1, PNMA1, GATA3, FBLN2, PALLD, STARD8, TNFRSF25, PLXNA3, RAPGEF5, FOXO6, ASIC2, PLEKHA5, AEBP1, KCNK15, HAPLN4, SLC2A5, ARID5B, KANK3, LRRK1, GPRIN3, MYL9, HOMER2, CIART, MNMIP1, DOCK10, ZEB2, INSL4, LOXL4, NEURL1B, PDE3A, HS6ST2, AMZ1, DNM3, PDE2A, IGF2BP1, LRRC43, SPMIP5, PRDM11, MYLK3, LRFN5, IFIT3, GOT1, DNALI1, SLC23A1, KCNK6, ADGRL2, FAXC, CDH16, ZNF618, GNAL, MRC2, UNC13A, MYO15B, GPR37, TNFRSF10D, ADAMTS16, TFAP2C, RASEF, FLNC, TMEM54, SH2B3, TSPAN18, DLX6, ADAM8, ATP6V1G2, PAK3, PCK1, PLPP1, TSPAN1, SDHAF3, GREM1, FGF11, GLIPR2, DLX4, ISG15, ASIC1, RBM47, PROX1, GLT8D2, FGD3, PTPRB, SLCO3A1, BTN3A3, ALDH1A1, CFAP47, AAK1, FAHD2B, PCDHB13, PADI2, YBX1, ZNF503, AQP11, RHOD, FAM124A, NXNL2, COL1A1, PPM1H, ASCL5, FGFBP1, TFCP2L1, PLXDC2, NFIB, GPBAR1, PDGFB, SLFN12, DOC2B, MATN3, SLC16A14, DENND2A, GAD1, MEST, PIERCE2, NYAP1, ARID3A, EVPL, TGFA, SP9, CDKN2B, ISL2, CDA, NR4A2, ARPC4-TTLL3, CHPF, MPZL2, HAND2, TNFSF13, DNHD1, TRIM7, FBXL7, SEPTIN4, DNAJC6, MISP3, EGR1, SDHA, SLC5A3, MFGE8, MIOX, ODAD2, KIF21B, ARHGEF3, HMX3, KLHL13, SPAG1, GPRC5B, KCNAB2, EFCAB13, STOX1, DAPK1, FAM131A, PKHD1, SUSD5, LAMA5, RAB19, CD37, TLR3, BAZ2B, GLI2, MALL, PBX1, NRCAM, BCL11A, EDN1, SKIDA1, CATSPER1, HTRA1, CELF2, CDK17, AKR1C3, CAND2, ZNF391, THBS2, SEMA3A, VANGL2, MPC1, SBSPON, UNC13C, LOXL1, WNT10A, NIBAN1, PRODH, FAM184B, ZSWIM5, ADAMTS5, CA14, DENND2B, ERRFI1, IL17RD, QRICH2, ARSI, FAM227A, MT1A, KCNE3, USH1C, HOXC9, SERPINA6, SYT16, AXIN2, KIAA0040, CAMK2N1, LPAR5, MPDZ, ZNF177, CILP2, C1orf226, PCLO, PRRT3, PPARG, PCDH20, LDLR, SDK1, GRB10, GPER1, IAH1, NRARP, TUBAL3, HSPB7, LOX, NDRG1, GFAP, TSPOAP1, ANKRD1, HYKK, OTUB2, KCNH3, DLX2, RNF157, CCDC74B, SLC47A1, CBLB, SACK1B, SLFN11, PLAC1, RAP1GAP, RELN, ADARB1, TP53INP1, SLCO1A2, PDE4A, FAM110B, KIF1A, FOXQ1, ECEL1, AHR, TMEFF2, DYNC2LI1, PLEKHB1, COL13A1, PHYHIPL, LYN, TNS1, VAV3, ATP8B1, YPEL2, PTPN14, DHRS3, SLC22A15, SEC14L4, ARTN, MAPK15, ADAMTS7, IGFBP5, AKT3, TTC39A, TSPAN12, ZNF232, CAPG, CAMK2B, DDN, ICOSLG, SLC52A3, TUB, FBXO8, ASPNAT, TMEM255A, FSTL3, MMP7, RGS2, LRRC32, COMMD8, YOD1, FUZ, AGAP9, PCDHAC2, NSUN7, HRNR, RTTN, TMEM233, ERVMER34-1, ARHGAP29, FGFR1, SYT11, TRPV3, SLC30A4, MMP11, RCN3, NCKAP5, CRISPLD2, TOX3, MXRA8, TFDP2, TNFRSF10C, RAB42, MSX2, SMARCA2, NAV3, PDK4, FMNL1, IRX4, LRPPRC, ZIC2, OBSCN, CYP2C18, CFAP44, TNIK, TMEM198, SPATS2L, RTN2, PLEKHA6, PIGY, MDK, AFTPH, DDX60, ADAMTSL4, FIGN, EPHB6, FEZ1, LRRC25, BCAR3, FOXC1, DPYD, CYP2B6, PLCXD2, SAMD13, PLEKHA2, CABCOCO1, MYBPC2, NLRP3, GDF1, RRAGA, LAMC1, NNT, UBE2E2, PPP1R3C, NOS1AP, ADD2, IL1RAP, SLC29A3, LAMA1, IGFBP3, ADGRG2, CXXC5, OSR2, ZNF608, TLX2, SOX2, NRIP1, PM20D2, SLC44A3, C1S, FBLIM1, CCM2L, TP53I11, NCOR2, CDS1, FGD4, APOBEC3D, DNMT3A, APOL6, LPAR1, GALNT13, PRSS35, ZNF577, NIPAL1, BDKRB2, ASB2, PICALM, SOCS6, CASTOR1, KCNS1, IGFBP4, ICAM2, CCDC74A, PAPPA, PCDH1, CXCR4, VSIR, KIAA1549, NMU, KIF7, ADRA1D, WNT2B, DAGLA, MEOX1, NPAS1, NMNAT3, C8orf88, GDF11, PLCL1, MMP19, HSPA12A, NCMAP, ARL4C, PTGDS, PYGO1, CDCP1, CLMN, TM6SF1, TMEM255B, APOC1, COL5A2, STON2, PAG1, CX3CL1, PCSK9, PCSK5, VSTM2B, RNF182, HYAL1, CRYBG1, XDH, DLX5, FGF18, BARX1, PRRX2, RNF122, EMB, DIP2C, LYST, ADRB2, LNPEP, PCDHB10, HOXD9, SQOR, SLC7A7, SPNS2, ZC2HC1C, KRT19, ATP6V1D, RBFOX3, UCHL1, NCALD, GPX3, PARD3B, ZNF219
